Source: Rummagene, which extracts columns of genes from supplementary tables. Genes are given as human symbols even where the study used another organism, and not in the table's order.

Genes (9): ATP6AP1, EXO1, FANCI, GAPDH, HSP90AB1, NUP37, PRIM1, PSMD14, TUBB
Column: CG-24-368.nxml-Table_1-Gene

Genes (8): ATP6AP1, EXO1, FANCI, HSP90AB1, NUP37, PRIM1, PSMD14, TUBB
Column: CG-24-368.nxml-Table_3-Gene

Paper: PMC10845065
